Paper: PMC7124470
Gene lists read by software from the paper's tables and supplementary files (Rummagene). Names were converted to human gene symbols, whatever the organism studied; row order is not kept.

Column: 157671_1_supp_469130_q54wx1.xlsx-ProteinGroups-Genes
Caption: Supplementary Table S3
Genes (2335): A2M, AAAS, AARS1, AARS2, AARSD1, AASDHPPT, AATF, ABCD1, ABCD3, ABCE1, ABCF1, ABCF2, ABCF3, ABHD14B, ACAA1, ACAA2, ACACA, ACAD9, ACADM, ACADVL, ACAP1, ACAT1, ACAT2, ACBD3, ACBD6, ACIN1, ACLY, ACO1, ACO2, ACOT13, ACOT7, ACOT9, ACP1, ACSL3, ACSL4, ACTB, ACTBL2, ACTG1, ACTL6A, ACTN1, ACTN4, ACTR1A, ACTR2, ACTR3, ADAR, ADARB1, ADD1, ADH5, ADI1, ADK, ADNP, ADRM1, ADSL, ADSS2, AFG2A, AFG3L2, AFP, AGFG1, AGK, AGL, AGPS, AHCTF1, AHCY, AHCYL1, AHNAK, AHSA1, AHSG, AIFM1, AIMP1, AIMP2, AIP, AK1, AK2, AK4, AKAP12, AKAP13, AKR1A1, AKR1B1, AKR7A2, AKT2, ALB, ALDH18A1, ALDH1B1, ALDH1L2, ALDH3A2, ALDH6A1, ALDH7A1, ALDH9A1, ALDOA, ALDOC, ALG3, ALPI, ALPL, ALPP, ALYREF, ANAPC4, ANAPC7, ANKFY1, ANKHD1, ANKRD17, ANP32B, ANP32E, ANPEP, ANXA1, ANXA11, ANXA2, ANXA3, ANXA4, ANXA5, ANXA6, ANXA7, AP1B1, AP1G1, AP1M1, AP2A1, AP2A2, AP2B1, AP2M1, AP2S1, AP3B1, AP3D1, AP3M1, AP3S1, APEH, APEX1, API5, APMAP, APOA1, APOB, APRT, ARCN1, ARF1, ARF4, ARF5, ARF6, ARFGAP1, ARFIP1, ARFIP2, ARHGAP1, ARHGDIA, ARHGEF1, ARHGEF2, ARID1A, ARID2, ARIH1, ARIH2, ARL1, ARL3, ARL8B, ARMC1, ARMC6, ARNT2, ARPC1B, ARPC2, ARPC3, ARPC5L, ARPP19, ASCC1, ASDURF, ASNS, ASPH, ASS1, ATAD1, ATAD3A, ATG3, ATIC, ATL2, ATL3, ATM, ATP1A1, ATP1B3, ATP2A2, ATP2B1, ATP5F1A, ATP5F1B, ATP5F1C, ATP5F1D, ATP5ME, ATP5MF-PTCD1, ATP5MG, ATP5MJ, ATP5MK, ATP5PB, ATP5PD, ATP5PF, ATP5PO, ATP6V1A, ATP6V1B2, ATP6V1E1, ATR, ATXN10, ATXN2L, AUP1, B2M, B3GAT3, B4GALT5, BAG2, BAG3, BAG5, BAG6, BAIAP2, BANF1, BASP1, BAX, BAZ1A, BAZ1B, BCAP31, BCAS2, BCAT2, BCL2L13, BCLAF1, BET1, BIN1, BLMH, BLVRA, BLVRB, BOP1, BRI3BP, BRIX1, BSG, BST2, BTBD16, BTF3, BUB3, BYSL, BZW1, BZW2, C19orf33, C1QBP, C1orf122, C3, C8orf33, CAB39, CACYBP, CAD, CALD1, CALR, CALU, CAND1, CANX, CAP1, CAPG, CAPN1, CAPN2, CAPNS1, CAPRIN1, CAPZA1, CAPZA2, CAPZB, CARM1, CARS1, CARS2, CAST, CAT, CAVIN1, CBFB, CBR1, CBR3, CBX3, CC2D1A, CCAR1, CCAR2, CCDC106, CCDC124, CCDC25, CCDC47, CCDC86, CCNK, CCT2, CCT3, CCT4, CCT5, CCT6A, CCT6B, CCT7, CCT8, CD2BP2, CD44, CD55, CD63, CD99, CDC123, CDC20, CDC23, CDC27, CDC34, CDC37, CDC42, CDC45, CDC5L, CDC73, CDIPT, CDK1, CDK12, CDK2, CDK4, CDK5RAP3, CDK6, CDKN2A, CDKN2AIP, CDV3, CELF1, CENPB, CERS2, CFL1, CHAF1A, CHAMP1, CHCHD3, CHD4, CHD8, CHERP, CHLSN, CHMP4A, CHMP4B, CHMP7, CHORDC1, CHRAC1, CHTOP, CIAPIN1, CISD1, CISD2, CKAP4, CKAP5, CKB, CLASP2, CLCC1, CLEC16A, CLIC1, CLIC4, CLINT1, CLIP1, CLNS1A, CLPB, CLPP, CLPTM1L, CLPX, CLTA, CLTC, CLU, CLUH, CMBL, CMC1, CMPK1, CMTR1, CNDP2, CNN2, CNN3, CNOT1, CNOT12, CNOT2, CNOT3, CNOT7, CNOT9, CNP, COA4, COA6, COASY, COG3, COIL, COL5A2, COLGALT1, COMMD10, COMMD3-BMI1, COMMD8, COPA, COPB1, COPB2, COPE, COPG1, COPG2, COPS2, COPS3, COPS4, COPS5, COPS6, COPS7B, COPS8, COPZ1, CORO1B, CORO1C, COTL1, COX17, COX4I1, COX5A, COX5B, COX6C, COX7A2, COXFA4, CPM, CPNE1, CPNE3, CPNE8, CPS1, CPSF3, CPSF6, CPSF7, CPT1A, CPT2, CRABP2, CREBBP, CRIP2, CRK, CROCC, CRTAP, CRYZ, CS, CSDE1, CSE1L, CSNK1A1, CSNK2A1, CSNK2A2, CSRP1, CSRP2, CSTB, CSTF1, CSTF2, CSTF2T, CSTF3, CTH, CTNNA1, CTNNBL1, CTNND1, CTPS1, CTSB, CTSC, CTTN, CUL1, CUL2, CUL4A, CUL4B, CUTA, CWF19L1, CYB5B, CYB5R3, CYC1, CYCS, CYFIP1, CYRIB, DAB2, DAD1, DAP3, DARS1, DARS2, DAZAP1, DBI, DBN1, DBNL, DCAF1, DCAF7, DCPS, DCTN1, DCTN2, DCTPP1, DCXR, DDB1, DDOST, DDT, DDX1, DDX17, DDX18, DDX19A, DDX20, DDX21, DDX23, DDX24, DDX27, DDX39A, DDX39B, DDX3X, DDX42, DDX46, DDX47, DDX5, DDX50, DDX54, DDX55, DDX56, DDX6, DECR1, DEK, DFFA, DHCR24, DHCR7, DHODH, DHX15, DHX29, DHX30, DHX36, DHX38, DHX8, DHX9, DIABLO, DIAPH1, DIDO1, DIMT1, DIS3, DKC1, DLAT, DLD, DLGAP5, DLST, DMAC1, DMAP1, DNAAF5, DNAH3, DNAJA1, DNAJA2, DNAJA3, DNAJB1, DNAJB11, DNAJB4, DNAJC1, DNAJC13, DNAJC19, DNAJC2, DNAJC21, DNAJC7, DNAJC8, DNAJC9, DNM1L, DNM2, DNMT1, DNPEP, DNPH1, DNTTIP2, DPH2, DPM1, DPY30, DPYSL2, DRG1, DRG2, DSG2, DSP, DSTN, DTYMK, DUSP3, DUT, DYNC1H1, DYNC1I2, DYNC1LI1, DYNC1LI2, DYNLL2, EBNA1BP2, EBP, ECH1, ECHDC1, ECHS1, ECI1, ECI2, ECPAS, EDF1, EEA1, EEF1A1, EEF1A2, EEF1B2, EEF1D, EEF1E1, EEF1G, EEF2, EEFSEC, EFHD1, EFHD2, EFTUD2, EGFR, EHBP1L1, EHD1, EHD2, EIF1, EIF1AD, EIF1B, EIF2A, EIF2AK2, EIF2B1, EIF2B2, EIF2B3, EIF2S1, EIF2S2, EIF2S3, EIF3A, EIF3B, EIF3D, EIF3E, EIF3F, EIF3G, EIF3H, EIF3I, EIF3J, EIF3K, EIF3L, EIF3M, EIF4A1, EIF4A3, EIF4B, EIF4E, EIF4EBP1, EIF4G1, EIF4G2, EIF4G3, EIF4H, EIF5, EIF5A, EIF5B, EIF6, EIPR1, ELAC2, ELAVL1, ELOB, ELOC, ELOVL1, ELOVL5, ELP1, ELP2, ELP3, EMC1, EMC3, EMD, EMG1, EML2, EMSY, ENAH, ENO1, ENO2, ENOPH1, ENSA, EPB41L2, EPHX1, EPPK1, EPRS1, EPS15, EPS15L1, ERGIC1, ERH, ERI1, ERLIN2, ERO1A, ERP29, ERP44, ESD, ESF1, ESYT1, ETF1, ETFA, ETFB, EWSR1, EXOSC1, EXOSC2, EXOSC3, EXOSC4, EXOSC5, EXOSC6, EXOSC7, EXOSC8, EYA3, EZR, F2, FABP5, FAF1, FAF2, FAIM, FAM120A, FAM162A, FANCA, FANCI, FARSA, FARSB, FASN, FASTKD2, FASTKD4, FBL, FBXO22, FDPS, FEN1, FERMT2, FH, FIP1L1, FIS1, FKBP10, FKBP11, FKBP1A, FKBP2, FKBP3, FKBP4, FKBP8, FKBP9, FLII, FLNA, FLNB, FLOT1, FLOT2, FLYWCH2, FNDC3A, FOXK1, FRYL, FSCN1, FTO, FTSJ3, FUBP1, FUBP3, FUS, FXR1, FXR2, G3BP1, G3BP2, G6PD, GAA, GABARAPL2, GALK1, GALNT2, GAMT, GANAB, GAPDH, GAPVD1, GAR1, GART, GATAD2A, GATAD2B, GBA1, GBE1, GBF1, GCLM, GCN1, GDA, GDAP2, GDI1, GDI2, GEMIN4, GEMIN5, GET3, GET4, GFM1, GFPT1, GFUS, GGH, GINS3, GIPC1, GLO1, GLOD4, GLRX, GLRX3, GLS, GLUD1, GMPPB, GMPS, GNAI2, GNAI3, GNAS, GNB1, GNB2, GNG12, GNL1, GNL2, GNL3, GNL3L, GNPDA1, GNPNAT1, GOLGA2, GOLGA3, GOLGB1, GOLIM4, GOLPH3, GOLT1B, GORASP2, GOT1, GOT2, GPD2, GPI, GPKOW, GPN1, GPRC5A, GPX8, GRIN2A, GRPEL1, GRSF1, GRTP1, GRWD1, GSDME, GSK3B, GSN, GSPT1, GSPT2, GSR, GSS, GSTK1, GSTM3, GSTO1, GSTP1, GTF2F1, GTF2F2, GTF2I, GTF3C2, GTF3C4, GTPBP1, GTPBP4, GUSB, GYS1, H1-10, H1-2, H1-4, H1-5, H3-3A, H3-7, H3C1, H3C15, H4C1, HACD3, HACL2, HADH, HADHA, HADHB, HARS1, HAT1, HAX1, HBA1, HCFC1, HDAC1, HDAC2, HDGF, HDGFL2, HDGFL3, HDLBP, HEATR1, HEATR3, HEBP1, HECTD1, HERC1, HERC5, HEXB, HEXIM1, HGS, HIBADH, HIBCH, HIGD1A, HIKESHI, HINT1, HK1, HK2, HLA-A, HLA-B, HLA-C, HLA-E, HM13, HMCN1, HMGA1, HMGB1, HMGB2, HMGB3, HMGCS1, HMGN5, HNRNPA0, HNRNPA1, HNRNPA1L2, HNRNPA2B1, HNRNPA3, HNRNPAB, HNRNPC, HNRNPD, HNRNPDL, HNRNPF, HNRNPH1, HNRNPH2, HNRNPH3, HNRNPK, HNRNPL, HNRNPM, HNRNPR, HNRNPU, HNRNPUL1, HP1BP3, HPCAL1, HPDL, HPRT1, HPS6, HSBP1, HSD17B10, HSD17B12, HSD17B4, HSDL2, HSP90AA1, HSP90AB1, HSP90B1, HSPA14, HSPA2, HSPA4, HSPA4L, HSPA5, HSPA6, HSPA8, HSPA9, HSPB1, HSPBAP1, HSPBP1, HSPD1, HSPE1, HSPH1, HTATIP2, HUWE1, HYOU1, HYPK, IARS1, IARS2, IDE, IDH1, IDH2, IDH3A, IDH3B, IDH3G, IDI1, IER3IP1, IFI16, IFITM3, IFRD1, IFRD2, IGF2BP1, IGF2BP3, IKBIP, IL18, ILF2, ILF3, ILK, IMMT, IMP3, IMPA1, IMPDH1, IMPDH2, INF2, INPP1, INPP5F, INPPL1, INTS4, IPO4, IPO5, IPO7, IPO8, IPO9, IQGAP1, IQGAP3, IRF2BP2, ISOC1, ISOC2, IST1, ITCH, ITGA5, ITGAV, ITGB1, ITGB6, ITIH2, ITPR1, ITPRIP, JAGN1, JPT1, JPT2, JUP, KANK4, KARS1, KATNAL2, KCNH5, KDM1A, KGD4, KHDRBS1, KHSRP, KIF11, KIF15, KIF21A, KIF21B, KIF23, KIF2A, KIF2C, KIF5B, KMT2B, KPNA1, KPNA2, KPNA3, KPNA4, KPNA6, KPNB1, KRR1, KRT1, KRT17, KRT18, KRT7, KRT8, KRT84, KRTCAP2, KTI12, KTN1, KYNU, L2HGDH, LACTB2, LAGE3, LAMB1, LAMC1, LAMP1, LAMP2, LAMTOR1, LANCL1, LAP3, LARP1, LARP4, LARS1, LAS1L, LASP1, LBR, LCMT1, LDHA, LDHB, LEMD3, LETM1, LGALS1, LGALS3, LGMN, LIG3, LIMA1, LLPH, LMAN1, LMAN2, LMNA, LMNB1, LMNB2, LMO7, LNPEP, LONP1, LPCAT1, LPCAT3, LPL, LPP, LRBA, LRPAP1, LRPPRC, LRRC14, LRRC40, LRRC47, LRRC59, LRRFIP1, LRRFIP2, LRWD1, LSG1, LSM12, LSM14B, LSM2, LSM3, LSM5, LSM6, LSM8, LTA4H, LTF, LUC7L, LUC7L2, LUC7L3, LYAR, LYPLA1, LYRM7, M6PR, MACF1, MACROD1, MACROH2A1, MAD2L1, MAGEA1, MAGED2, MAGOHB, MAIP1, MANF, MAP2K2, MAP2K3, MAP4, MAP7D1, MAPK1, MAPK14, MAPK1IP1L, MAPRE1, MARCKS, MARCKSL1, MARK2, MARK3, MAT2A, MAT2B, MATR3, MBLAC2, MCAM, MCCC2, MCM2, MCM3, MCM4, MCM5, MCM6, MCM7, MCTS1, MDC1, MDH1, MDH2, MDN1, ME1, MED1, MED12, MEMO1, MET, METAP1, METAP2, METTL1, METTL13, MEX3D, MGST1, MGST2, MGST3, MIF, MINPP1, MISP, MIX23, MKI67, MLEC, MLKL, MMAB, MMS19, MOB1A, MOGS, MORF4L2, MPST, MRC2, MRI1, MRPL1, MRPL13, MRPL16, MRPL19, MRPL21, MRPL37, MRPL38, MRPL39, MRPL4, MRPL41, MRPL46, MRPL47, MRPL49, MRPL55, MRPL9, MRPS16, MRPS21, MRPS22, MRPS23, MRPS26, MRPS27, MRPS30, MRPS31, MRPS34, MRPS35, MRPS7, MRPS9, MRTO4, MSH2, MSH6, MSN, MT-CO2, MTA1, MTA2, MTAP, MTCH1, MTCH2, MTDH, MTERF4, MTHFD1, MTHFD1L, MTHFD2, MTMR2, MTPN, MTREX, MTRR, MTX1, MYADM, MYBBP1A, MYCBP, MYDGF, MYG1, MYH10, MYH11, MYH9, MYL6, MYO1C, MYO1E, MYOF, NAA10, NAA15, NAA40, NAA50, NACA, NACC1, NAE1, NAF1, NAMPT, NANS, NAP1L1, NAP1L4, NAPA, NAPG, NAPRT, NARS1, NASP, NAT1, NAT10, NAXE, NBN, NCAPD2, NCAPD3, NCAPG, NCAPH, NCBP1, NCDN, NCKIPSD, NCLN, NCOR1, NCSTN, NDC1, NDRG1, NDRG3, NDUFA10, NDUFA12, NDUFA13, NDUFA2, NDUFA5, NDUFA6, NDUFAB1, NDUFAF4, NDUFB1, NDUFB10, NDUFB7, NDUFB9, NDUFS1, NDUFS2, NDUFS3, NDUFV1, NDUFV2, NEDD8, NELFA, NELFB, NELFCD, NELFE, NFXL1, NGDN, NHERF1, NHERF2, NHLRC2, NHSL3, NIBAN2, NIF3L1, NIFK, NIP7, NIPSNAP2, NIT2, NMD3, NME1, NME2, NMT1, NNMT, NNT, NOC2L, NOC3L, NOL11, NOL6, NOLC1, NONO, NOP14, NOP16, NOP2, NOP56, NOP58, NOP9, NOSIP, NPC1, NPEPPS, NPM1, NPM3, NQO1, NQO2, NRAS, NRDC, NSA2, NSDHL, NSF, NSFL1C, NSUN2, NT5DC1, NT5DC2, NTHL1, NTMT1, NTPCR, NUCLEOLIN, NUDC, NUDCD1, NUDCD2, NUDT21, NUDT5, NUFIP2, NUMA1, NUP107, NUP133, NUP153, NUP155, NUP160, NUP188, NUP205, NUP210, NUP214, NUP35, NUP37, NUP43, NUP50, NUP54, NUP62, NUP85, NUP88, NUP93, NUP98, NUTF2, NXN, OAT, OCIAD2, ODR4, OGDH, OGFOD1, OLA1, OSBP, OSBPL8, OSGEP, OSTC, OSTF1, OTUB1, OTULIN, OXA1L, OXCT1, OXNAD1, OXSR1, P3H1, P4HA1, P4HB, PA2G4, PABPC1, PABPC4, PABPN1, PACSIN2, PAFAH1B1, PAFAH1B2, PAFAH1B3, PAICS, PAIP1, PAK1, PAK2, PALLD, PANK4, PARK7, PARP1, PARVA, PAWR, PBK, PC, PCBP1, PCBP2, PCID2, PCMT1, PCNA, PCNP, PCYOX1, PDAP1, PDCD10, PDCD11, PDCD5, PDCD6, PDCD6IP, PDE12, PDE3A, PDHA1, PDHB, PDIA3, PDIA4, PDIA6, PDLIM5, PDLIM7, PDS5A, PDS5B, PDXDC1, PDXK, PEBP1, PELO, PELP1, PEPD, PES1, PFAS, PFDN2, PFDN5, PFDN6, PFKL, PFKM, PFKP, PFN1, PFN2, PGAM1, PGAM5, PGD, PGK1, PGLS, PGM1, PGM2, PGM3, PGP, PGRMC1, PGRMC2, PHAX, PHB1, PHB2, PHF5A, PHGDH, PHIP, PHKB, PHLDA2, PICALM, PIGK, PIGS, PIGT, PIK3C2B, PIK3CA, PIN1, PIR, PITPNA, PITPNB, PKD1, PKM, PKP3, PLA2G4A, PLAA, PLCG1, PLD3, PLEC, PLEKHA2, PLIN3, PLOD1, PLOD2, PLOD3, PLP2, PLRG1, PLS3, PMM2, PMPCA, PMPCB, PMVK, PNN, PNP, PNPO, PNPT1, POFUT1, POFUT4, POLA1, POLD1, POLD2, POLDIP3, POLE3, POLR1A, POLR1B, POLR1E, POLR1G, POLR2A, POLR2B, POLR2C, POLR2E, POLR2G, POLR2H, POLR2L, PON2, POR, POU2F1, PPA1, PPA2, PPAT, PPIA, PPIB, PPIE, PPIH, PPIL1, PPM1G, PPME1, PPP1CA, PPP1CC, PPP1R10, PPP1R12A, PPP1R13L, PPP1R14B, PPP1R7, PPP2R1A, PPP2R1B, PPP2R2A, PPP2R5C, PPP2R5D, PPP2R5E, PPP3CA, PPP4R1, PPP5C, PPP6C, PPP6R1, PPP6R2, PPP6R3, PPT1, PQBP1, PRC1, PRCC, PRDX1, PRDX2, PRDX3, PRDX4, PRDX5, PRDX6, PREP, PRIM2, PRKACB, PRKAR1A, PRKAR2A, PRKCSH, PRKDC, PRMT1, PRMT5, PRORP, PRP4K, PRPF19, PRPF3, PRPF31, PRPF4, PRPF40A, PRPF6, PRPF8, PRPS1, PRPS2, PRPSAP1, PRRC1, PRRC2A, PRRC2B, PRRC2C, PRSS21, PSAT1, PSIP1, PSMA1, PSMA2, PSMA3, PSMA4, PSMA5, PSMA6, PSMA7, PSMB1, PSMB2, PSMB3, PSMB4, PSMB5, PSMB6, PSMC1, PSMC2, PSMC3, PSMC4, PSMC5, PSMC6, PSMD1, PSMD10, PSMD11, PSMD12, PSMD13, PSMD14, PSMD2, PSMD3, PSMD4, PSMD5, PSMD6, PSMD7, PSMD8, PSMD9, PSME1, PSME2, PSME3, PSME4, PSMF1, PSMG1, PSMG2, PSMG3, PSPC1, PSPH, PTBP1, PTBP2, PTBP3, PTCD3, PTGES2, PTGES3, PTGR1, PTGS2, PTMA, PTMS, PTPA, PTPMT1, PTPN1, PTPRF, PTRH2, PUF60, PUM1, PUM3, PURA, PUS7, PXN, PYCR1, PYCR2, PYCR3, PYGB, PYGL, PYM1, QDPR, QTRT1, RAB10, RAB11FIP1, RAB14, RAB18, RAB1B, RAB20, RAB21, RAB22A, RAB28, RAB2A, RAB31, RAB32, RAB34, RAB3GAP1, RAB3GAP2, RAB5C, RAB6A, RAB7A, RAB8A, RAB9A, RABL6, RAC1, RACGAP1, RACK1, RAD21, RAD23A, RAD23B, RAD50, RAE1, RAF1, RALA, RALY, RAN, RANBP2, RANBP3, RANGAP1, RAP1B, RARS1, RBBP4, RBBP7, RBM10, RBM12, RBM14, RBM17, RBM19, RBM22, RBM25, RBM26, RBM27, RBM28, RBM3, RBM34, RBM39, RBM4, RBM42, RBM4B, RBMX, RBPJ, RBX1, RCC1, RCC2, RCL1, RCN1, RCN3, RCOR1, RDH11, RDX, RECQL, REEP5, RELA, RER1, RETSAT, RFC1, RFC2, RFC3, RFC4, RFC5, RFX1, RHEB, RHOA, RHOG, RIC8A, RIDA, RIF1, RIMOC1, RIN1, RIOK2, RMDN1, RMDN3, RNF114, RNF13, RNF185, RNF20, RNF40, RNH1, RNPEP, RNPS1, RO60, RPA1, RPA2, RPAP3, RPF2, RPL10, RPL10A, RPL11, RPL12, RPL13, RPL13A, RPL14, RPL15, RPL18, RPL18A, RPL19, RPL21, RPL23, RPL23A, RPL24, RPL27, RPL27A, RPL28, RPL29, RPL3, RPL30, RPL31, RPL32, RPL34, RPL35, RPL35A, RPL36, RPL37A, RPL38, RPL4, RPL5, RPL6, RPL7, RPL7A, RPL7L1, RPL8, RPL9, RPLP0, RPLP1, RPLP2, RPN1, RPN2, RPP30, RPP40, RPRD1A, RPRD1B, RPS10, RPS11, RPS12, RPS13, RPS14, RPS15, RPS15A, RPS16, RPS18, RPS19, RPS2, RPS20, RPS21, RPS23, RPS24, RPS25, RPS26, RPS27, RPS27A, RPS27L, RPS28, RPS29, RPS3, RPS3A, RPS4X, RPS5, RPS6, RPS6KA3, RPS7, RPS8, RPS9, RPSA, RRBP1, RRM1, RRP12, RRP15, RRP1B, RRP8, RRP9, RRS1, RSF1, RSL1D1, RSL24D1, RSU1, RTCB, RTF1, RTF2, RTN3, RTN4, RTRAF, RTTN, RUVBL1, RUVBL2, S100A10, S100A11, S100A13, S100A16, S100A2, S100A4, S100A6, S100P, SAE1, SAFB, SAFB2, SAMM50, SAP18, SAP30BP, SAR1A, SAR1B, SARS2, SART1, SART3, SBDS, SCAF1, SCAMP3, SCCPDH, SCFD1, SCP2, SCRN2, SCYL2, SDCBP, SDHA, SDHAF2, SDHB, SEC11A, SEC13, SEC16A, SEC22B, SEC23A, SEC23B, SEC24A, SEC24B, SEC24C, SEC24D, SEC31A, SEC61A1, SEC61B, SEC61G, SEC63, SELENBP1, SENP3, SERBP1, SERINC1, SERPINA7, SERPINB1, SERPINB6, SERPINC1, SERPINF1, SERPINF2, SERPINH1, SETDB1, SF1, SF3A1, SF3A2, SF3A3, SF3B1, SF3B2, SF3B3, SF3B4, SF3B5, SFN, SFPQ, SFXN1, SFXN3, SH2D4A, SH3BGRL, SH3BGRL3, SH3GL1, SH3GLB2, SHMT1, SHMT2, SHTN1, SKIC3, SKIC8, SLC12A2, SLC16A1, SLC16A3, SLC1A5, SLC25A1, SLC25A11, SLC25A13, SLC25A17, SLC25A24, SLC25A3, SLC25A36, SLC25A4, SLC25A5, SLC25A6, SLC2A1, SLC30A1, SLC38A1, SLC38A2, SLC3A2, SLC4A1AP, SLC75A1, SLC7A5, SLIRP, SLK, SLX9, SMAD2, SMAD3, SMARCA4, SMARCA5, SMARCD2, SMC1A, SMC2, SMC3, SMC4, SMC5, SMCHD1, SMN1, SMS, SMU1, SNCA, SNCG, SND1, SNRNP200, SNRNP40, SNRNP70, SNRPA, SNRPA1, SNRPB2, SNRPD1, SNRPD2, SNRPD3, SNRPE, SNRPF, SNTB2, SNTG2, SNU13, SNW1, SNX1, SNX12, SNX15, SNX2, SNX3, SNX5, SNX6, SNX9, SOAT1, SOD1, SOD2, SON, SORD, SP1, SPAG1, SPAG7, SPCS1, SPCS2, SPECC1, SPR, SPTAN1, SPTBN1, SPTLC2, SQSTM1, SRA1, SRI, SRM, SRP14, SRP68, SRP72, SRP9, SRPK1, SRPRA, SRPRB, SRRM1, SRRM2, SRRT, SRSF1, SRSF10, SRSF11, SRSF2, SRSF3, SRSF4, SRSF5, SRSF6, SRSF7, SRSF9, SSB, SSBP1, SSR1, SSR3, SSR4, SSRP1, ST13, STAM, STAT1, STAT3, STIP1, STK24, STK26, STK36, STMN1, STOM, STOML2, STRAP, STT3A, STUB1, STX10, STX8, STXBP2, STXBP3, SUB1, SUCLG1, SUCLG2, SUFU, SUGT1, SUMF2, SUMO1, SUPT16H, SUPT5H, SUPV3L1, SURF4, SUZ12, SWAP70, SYAP1, SYNCRIP, SYPL1, TAF15, TAGLN2, TALDO1, TAMM41, TAP1, TAPBP, TARDBP, TARS1, TARS2, TASOR2, TAX1BP3, TBC1D10B, TBC1D9B, TBCA, TBCD, TBL1XR1, TBL2, TBL3, TCERG1, TCF7L2, TCOF1, TCP1, TECR, TEX10, TF, TFAM, TFB1M, TFB2M, TFRC, TGM2, THEM6, THOC2, THOC6, THOP1, THRAP3, THUMPD1, TIAL1, TIGAR, TIMM13, TIMM44, TIMM50, TIMM9, TIPRL, TJP1, TKFC, TKT, TLE3, TLN1, TM9SF2, TM9SF3, TMBIM6, TMED10, TMED2, TMED3, TMED4, TMED5, TMED9, TMEM109, TMEM14C, TMEM165, TMEM167A, TMEM205, TMEM214, TMEM263, TMEM33, TMEM43, TMEM50A, TMEM63A, TMEM63B, TMEM70, TMOD3, TMPO, TMSB10, TMSB4X, TMT1A, TMTC3, TMX1, TMX2, TMX3, TNPO1, TNPO2, TNPO3, TOE1, TOM1, TOMM22, TOMM34, TOMM40, TOMM70, TOP1, TOP2A, TOP2B, TOR1AIP1, TOR3A, TP53RK, TPBGL, TPD52, TPD52L2, TPI1, TPM1, TPM2, TPM3, TPM4, TPP1, TPP2, TPR, TPRKB, TPT1, TRA2A, TRA2B, TRAP1, TRAPPC4, TRIM23, TRIM25, TRIM28, TRIM4, TRIP12, TRIP13, TRIP6, TRIR, TRMT10C, TRMT112, TRMT1L, TRMT6, TRMU, TRNT1, TSEN34, TSFM, TSLIG3B, TSN, TSR1, TTC1, TTLL12, TTN, TUBA1B, TUBA1C, TUBA4A, TUBB, TUBB4B, TUBB6, TUBB8, TUBGCP2, TUFM, TWF1, TWF2, TXLNA, TXLNG, TXN, TXNDC12, TXNDC17, TXNDC5, TXNDC9, TXNL1, TXNRD1, TYMS, U2AF2, U2SURP, UAP1, UBA1, UBA2, UBA5, UBA6, UBAC1, UBAP2, UBAP2L, UBE2C, UBE2H, UBE2I, UBE2J1, UBE2K, UBE2L3, UBE2M, UBE2N, UBE2Q1, UBE2R2, UBE2V2, UBE3C, UBE4B, UBFD1, UBLCP1, UBQLN1, UBQLN2, UBQLN4, UBR4, UBR5, UBTF, UBXN1, UBXN4, UBXN7, UCHL3, UCHL5, UCK2, UFD1, UFM1, UGDH, UGP2, UHRF1, UMPS, UNC13D, UNC45A, UNG, UPF1, UPF2, UQCR10, UQCRC1, UQCRC2, UQCRFS1, UQCRQ, UROD, USO1, USP10, USP11, USP14, USP15, USP39, USP48, USP5, USP9X, UTP14A, UTP15, UTP18, UTP4, UTP6, UTS2, VAMP3, VAMP7, VAPA, VAPB, VARS1, VASP, VAT1, VAV2, VBP1, VCL, VCP, VDAC1, VDAC2, VDAC3, VIM, VIPAS39, VKORC1L1, VPS26A, VPS29, VPS35, VPS45, VPS4A, VRK1, VTA1, VTN, WAPL, WARS1, WDHD1, WDR1, WDR12, WDR3, WDR36, WDR5, WDR77, WFS1, WLS, WNK1, WNK2, WTAP, XPO1, XPO5, XPO6, XPO7, XPOT, XRCC5, XRCC6, XRN2, YAF2, YARS1, YARS2, YBX1, YBX3, YKT6, YME1L1, YTHDC1, YTHDF1, YTHDF2, YTHDF3, YWHAB, YWHAE, YWHAG, YWHAH, YWHAQ, YWHAZ, YY1, ZC3H11A, ZC3H14, ZC3H15, ZC3H18, ZC3H4, ZC3HAV1, ZFR, ZMPSTE24, ZMYM3, ZNF326, ZNF384, ZNF622, ZNF638, ZNRD2, ZW10, ZYX
